Source: Rummagene, which extracts columns of genes from supplementary tables. Genes are given as human symbols even where the study used another organism, and not in the table's order.

Genes (41): TMEM37, RIDA, ASPA, AKT1, PIM1, UGT1A8, ESR2, FOS, F12, CES1, CYP1B1, PPARA, SIRT1, AOX1, EGFR, CASP3, MAPK8, CFTR, TMEM67, NOS3, ESR1, PRDX5, HCK, ABCG2, MCL1, JUN, UGT1A10, UGT1A3, MMP9, CDK2, PPARG, ALAD, CDK1, CYP1A1, ACSM1, UGT1A7, DAO, CYP19A1, ACSM2B, AR, PIK3CG
Column: RA-011-D1RA01390D.nxml--Short_name_of_protein
Caption: scores. In this study, only compounds having interaction score higher than 0.4 were retained (**Table 1**)  Potential protein targets of propolis constituentsABCG2ACSM1ACSM2BAKT1ALADAOX1ARASPACASP3CDK1CDK2CES1CFTRCYP19A1CYP1A1CYP1B1DAOEGFRESR1ESR2F12FOSHCKHRSP12JUNMAPK8MCL1MMP9NOS3PIK3CGPIM1PPARAPPARGPRDX5SIRT1TMEM37TMEM67UGT1A10UGT1A3UGT1A7UGT1A8

Paper: PMC8695995
